Paper: PMC9323019
Gene lists read by software from the paper's tables and supplementary files (Rummagene). Names were converted to human gene symbols, whatever the organism studied; row order is not kept.

Column: elife-78829-fig5-data3.csv--Unnamed_0
Caption: EVT 3 cluster differentially expressed genes between regions
Genes (275): ARRDC3 LEP TUBB4B FBLN1 LTBP1 ANXA2 FGFBP1 KRT14 HSP90AA1 VWCE UXS1 RCN3 RND3 CHIC2 LAMA3 TXN HSPA5 CCNE1 HES1 DYNLT1 CSH1 BZW2 PTMS GALM TIMP3 SRI SELENOW TPI1 FKBP10 MME REL COL5A1 TNFSF10 SLC12A8 C12orf75 RALBP1 ADAMTS1 SOCS3 MT-ATP6 PEG10 TNFAIP3 RNASET2 KRT19 YIPF2 ACTB SERPING1 PAEP UBE2L6 SERPINE2 PLSCR1 TGFB1 NAV2 XAF1 DDIT4 ARPC5 FUCA2 PLOD2 LGALS3 SLC38A10 H3-3B FOS ISM2 CTSZ TUBA1B FAM3C GLO1 LY6K RRAD COL4A1 KRT8 LY6D TAGLN2 TTC3 NTN4 HUNK FOSB INSIG1 JUN TSPO KCNJ2 CREB5 MT-CO2 PTGDS AOC1 SEPTIN7 CAV1 PPDPF LAPTM4A KDELR3 ITM2C DLK2 NECTIN2 KRT17 MT-ND4 EGLN3 ENG TAPBP IFIT1 SHISA5 CD99 KRT7 CST3 NUPR1 COTL1 PAPPA RBBP6 MT2A TUBB6 SOD3 S100P NOG HIP1 CST6 YPEL5 ETS2 HSPA1A SMAD3 SCD LDHA SFRP1 ADAM12 CNPY2 HTRA1 NT5E MT-ND1 PSG5 ASPSCR1 CAV2 HERC1 ASS1 TTR PTPRF BGN ANXA1 PLCL2 FYB1 SCIN MYCL NDRG1 SLC2A1 ZFP36L1 TMED3 STAB2 CCN1 TP53I11 XAGE3 HSPB1 UBC LVRN KRT18 LIFR SCARA3 HPGD TCIM ATP5F1C MT-ND2 DUSP4 CRABP2 MFSD2A LY6E NICOL1 S100A11 ACSL3 SLC30A2 MSMO1 ERGIC3 EPSTI1 EEF2 LAIR2 CD59 PDIA5 ARPC3 IFIT3 ZFP36 GUCA2A MYL12B CLIC3 CEP128 PSME2 HTRA4 DNASE1L3 MT-ND4L CLDN4 GADD45B IFI6 UPK1B SAMD9 IGFBP3 GLIPR1 HMOX1 IL1R2 PDGFRL S100A10 TMEM91 PAGE4 EVL PEA15 BZW1 CHPF RGS16 MT1E BMP1 PGK1 CSRP2 FHOD3 HAPLN3 ENO1 MX1 CPVL DDX60L UGP2 MT-ATP8 SYT8 FABP7 JPT1 ECH1 LYN CPED1 CMIP CPM PAPPA2 INTS6 MAGED1 GM2A TIMP2 FOLR1 KRT23 EIF2AK2 EPAS1 ADM COL17A1 C1QTNF1 MT-CYB CD320 PTN MYL12A CARHSP1 IFITM3 PLPP2 RASL11B ACVRL1 MBNL3 CDA S100A16 CKAP4 RFK ITGA5 GPRC5A TNFAIP8 ZNF704 SERF2 BACE2 TUBA1C ANTXR1 SLC23A2 SKP1 MYCN HMGB3 MAG TNNT3 SLC39A6 ISG15 MT-ND3 GATA2 CLSTN2 PARVA TRAM1 TAC3 RPS29 H4C3 CD9 APOBR TFPI2 MMP11 B4GALT1

Column: elife-78829-fig5-data1.csv--Unnamed_0
Caption: EVT 1 cluster differentially expressed genes between regions
Genes (418): NICOL1 MYH10 TGFB1 HAPLN3 DSC3 GJA5 PLTP HMGN3 ERVH48-1 MYLIP UBL3 CDKN1C NDRG1 GPC1 IER5 RPL39 EGFR RPL35 A4GALT PKP2 TCEAL4 ADM PDIA5 MFAP2 HLA-DRA CARHSP1 HSPB1 TMED10 TIMP1 ITM2B FGFR1 CRIP2 SLC16A3 B2M MT-ND1 CALR EIF4EBP1 UPK1B SOD3 TENM3 ASCL2 BTG2 FYB1 FKBP11 HLA-B SERPINE2 CALU LAMA5 MBNL3 COL3A1 PRDX4 RPS5 PDLIM2 SRI TAPBP ASPSCR1 PLAAT4 SLC17A8 COL21A1 PPIB PAEP CTSL MAGED2 SEMA5A IFIT1 GGH FBXO32 CALM3 PPIC CHIC2 COMT PLIN2 PLA2G10 GADD45B CDH5 PLCG2 GCN1 FDX1 PLOD3 AHNAK CDK7 CYB5R1 KDELR3 PRR15 TTC3 SEPTIN11 HCAR2 VSIG10 NFIL3 NPC2 PFN1 HTRA1 PABPC1 CST3 RHOC VLDLR CD40 INTS6 CKAP4 CEBPB RPL18A KRT8 IFIT3 EIF4A2 TEAD1 C12orf75 BEX3 IDH2 CNPY2 DUSP4 COL5A1 LAIR2 LIFR CTSV ACSL4 CTSZ UBA52 AMD1 IL10RA COL4A2 FAM43A EVA1B H2AC6 ELF3 PTH1R PPP1R15A CNTNAP3 VEGFB SLC1A6 TNNT3 LGALS3 EFEMP1 MICAL3 PRDX1 IFI6 CCNE1 GDF15 GRB2 IER2 TMCO1 GTF2I MMP11 CBLB MAN1A2 LAMA4 HEXIM1 CEBPA SAT1 HMOX1 HNRNPA1 TUT4 GPAA1 IRF2BPL RPS6 ATF7IP2 USP53 DDIT3 PDIA3 PTGDS SLC44A2 ART4 LMAN1 DNAJA1 MT1E ACSL3 PDE4DIP CD24 ALDH2 CTSB PTMS TUBB4B GLIPR1 TFPI HLA-E MT-CYB IFITM3 ADGRG6 RPL13 CCN2 CFLAR SERPINE1 GPX3 RPS29 NEBL KRT14 PLAAT3 SP100 UGCG P4HA1 ITM2C ARRDC3 RRAD TMSB10 EGLN3 CSH1 CYP11A1 SOX4 SDCBP CLDN4 MT1X PRG2 PDIA4 PRCP P4HB HSPA1A LVRN FLT4 LAIR1 FAT2 HIP1 TECR CITED2 ZFP36 COL27A1 APOE RRBP1 CPM CAMK2N1 MGAT4A HPCAL1 SH3BP5 JUND HMGB3 CDA DDX3Y SMS ADAM8 RPS28 TAC3 SERTAD1 MXRA8 DNAJB4 MARCKS CSRP2 RPN2 TCIM CAPN6 SSR4 CD63 FLNB SLC39A7 CDC42EP1 EFNB2 CHPF MORF4L2 ITPRIPL2 TMED3 EGR1 FBLN1 ADAM12 NECTIN4 CCNYL1 ARPC1B CGA CST6 FTL KLF4 GCSH CAPG CRTAP RALBP1 HMGB1 MT1H SLC39A8 CCNB1 SERPINF1 H3-3B BST2 QSOX1 SYF2 SMARCA1 COTL1 RPL28 RPS21 RPS11 CCDC88A RND3 ITGB1 TNKS2 MT1G SLC29A1 CRIP1 CLIC3 TMEM132A COL4A1 TCEAL9 MAGED1 RFK ABCA7 ANGPTL4 LTBP1 STEAP4 RPS19 FABP5 P3H1 RNF145 PSG5 MXRA7 SEC61G LY6K OPN3 PLOD1 RPS4Y1 ANP32B HUNK SQSTM1 MFAP5 DUSP9 SOD1 GRK3 RASA1 TUBB6 ITIH5 MMP15 ENG FLNA CAPN1 MIF FABP7 PLEC DYNLL1 ANXA5 LAMA3 PTMA ITGB4 ADAMTS1 GBA1 PTN MEX3D HTRA4 BRD2 NUPR1 NSA2 HLA-C ACAN JUNB HES1 CA2 ZFP36L2 TNFAIP3 MT-CO2 FERMT2 JAK1 MICALL2 SLC49A3 PALLD ISG15 B4GALT1 ATF4 IER5L BBX FN1 ANKRD9 FASN TXN RPS26 PTPRA ISM2 TFPI2 TP53I11 SFRP1 RPL12 FOS MYADM DYNLL2 SOCS3 TCEA3 S100A10 ST13 UGP2 BACE2 EXTL3 TYMP RPL27A TUBB IFIT2 TSTD1 RPS18 CRISPLD2 PAPPA RPLP2 DNAJC10 DNAJC1 SSR2 ANXA1 TNFSF10 BTG1 IGFBP3 NCOA7 NFYB LITAF YBX3 NASP NOG SERF2 NMI COXFA4L3 RXRA PTPRE YBX1 KDELR1 TPI1 MMP2 SNAP23 SKIL OSTC RPS8 CD74 COL17A1 IRX2 KCNJ2 CALD1 LGALS1 BAIAP2L1 CCDC80 RCN1 ITGA6 HEBP2

Column: elife-78829-fig1-data1.csv--gene
Caption: the SC, which contained a greater proportion of NK/T cells (Figure 1—figure supplement 5e; **Figure 1—source data 1**)  Marker genes for the clusters of the Immune subset
Genes (2449): LGALS2 TACC1 ISG15 LMF2 CDKN2D SLC4A1 GPX4 KCNK6 SNX5 SF3B6 NSA2 PAXX GPRIN3 C1QC RRAS ITPR2 SELENBP1 UBE2S MRPS6 TRPS1 SLC40A1 ERVH48-1 IGF2BP3 NCF1 C3 CKAP2L FUCA2 CNPY2 AHNAK IKZF3 DNAJC9 RPL17 ANAPC16 RAP2A VOPP1 LAMP2 UROD MBD4 NDUFV1 PCM1 STRAP PRPF38A CEP57 CSF1R TRAK2 IL1B DUSP1 ENSA OSTF1 HNRNPC USP36 FAM111A TACC3 CCDC107 PLXND1 ATG3 TCP1 TXNDC17 PLCG2 ACTB ANXA2 HLA-C PSMA2 IRF8 ATF7IP EEF1B2 CLDN4 KRT86 MARCKS CAPN1 SNX6 SMCO4 EPRS1 IL18 RAD21 CKS2 ILF2 SPAG5 HNRNPAB BOLA3 DTX3L UGCG FGD2 HMMR SLAMF7 SPCS2 TNRC6B ISG20 DHFR GZMB IFNGR2 RBM5 DDA1 XPO1 RANBP1 TPP1 HK2 GOLGA4 BRI3BP MXD1 IER5 ARPC4 CORO1B PSMC3 ENOSF1 CDT1 RGS10 ACP5 RPL30 ALDH1A1 KIF23 GPR34 LAPTM4A KDELR2 HM13 HNRNPA0 XAF1 RPL4 EI24 ATF4 POLQ PLAU CHSY1 RPLP2 LIPA TYMS CCL3 IGF1R MYO1E SRSF7 DEK TRADD NBEAL1 ERO1A PSMB3 COXFA4L3 EPB41L3 SELENOK CD83 TEAD1 CCDC18 SH3GLB2 RPA2 MCOLN1 SPDL1 MRPS34 SLTM RPSA C9orf78 H2AZ1 XRCC6 TAP1 NSD2 SCARB1 BTG1 SRP9 SLC44A2 RPL7A IFIT2 CD2 ANAPC11 MTF2 LASP1 MS4A7 CALU PDXK RPL12 ELF3 KCNMA1 DGUOK RPS15A RABAC1 SRP14 TCN2 HCFC1R1 HNRNPUL1 FCGRT TPM4 EHD4 CD109 EGR2 DNASE2 HIRIP3 CSNK2B OLFML2B REPIN1 OCIAD2 GRB2 PUM2 UBE2C PTTG1 SRSF4 PARK7 MPC2 FOXO3 CANX PGP KIF22 HNRNPDL CCNA2 RPS18 DMXL2 RPL15 ARHGAP21 RNPS1 RPL27 TM4SF19 PAIP2 PSTPIP2 ATP5MG CS SMC1A EVI2B PTS CD63 RAB11FIP1 NAGK EFNA1 TGFBR2 WDR76 ADAM9 ASAP1 KLF5 AP1S2 COLEC12 TCEA1 UQCRQ SERINC2 ATP6V0A1 TRPM2 DDX21 LYVE1 GUK1 MMP19 RANGAP1 MCM3 MIMS2 POLD3 IMPDH2 ESCO2 S100A6 TPGS2 GPR183 COX7C ADA2 GRK2 PICALM RPS10 SPINT2 PSMD4 RASSF2 FUBP1 HPCAL1 CDKN1C DOCK2 CITED2 ECT2 C1orf115 RPL35A KIF2C TYMP OSBPL1A SNX2 FCGR1A GPBP1 SLC16A3 RTRAF SOCS1 PUF60 UBASH3B PPP1R15B NPL RNF144B RPL23A ITM2C LMNB1 SLC2A1 ADAMTS1 A2M HBA2 EIF1 TNS3 BSG NCOA4 HMGN1 LAIR1 KYNU NASP SETX FSTL1 DDX3X PKP2 FNIP2 CNN2 SUPT16H HSPA1B HNRNPA2B1 CHMP1B TNS1 SULF2 PDGFB HMOX1 SLC39A1 CD163 SLC25A11 CAPG HAPLN3 IQGAP3 MT-ND2 IFIT3 BNIP3L CACYBP MESD CHTOP PSMB9 SFPQ SRSF2 PECAM1 MYLIP SEC61B SGO2 SPC25 ITGB2 AHCY RNASE6 FSCN1 TPD52L2 MRPL51 FABP5 RCN1 CXCR3 CYBA CKS1B ZC3H15 TSTD1 SREK1 IFRD1 FNBP1 TDP2 PSMA5 RUNX3 NDUFB6 OST4 FPR1 KCTD12 CTSL PPARG TYROBP RHOU CORO1A TOMM40 PTPN2 EMP3 TACSTD2 LGALS9 CCND3 PERP TMC6 FNBP4 GGCT DDIT4 EIF3B RHOBTB3 EPN1 SLA PRDX1 NUB1 HDAC2 PBK ASAH1 CD300A TUBB4B RGCC EPAS1 CENPF FDPS PTPRE BIRC7 ZNF683 DUT H2AZ2 TMT1A STK4 RWDD1 EIF4G2 NDUFB11 GCHFR DUSP9 DAAM1 RPL10A FBXO7 ACTG1 FANCA MGLL LY86 NCKAP1L GDI2 EIF1AY PHACTR2 C12orf57 RIF1 RAB27A NRBP1 CD3G QSER1 CCT4 FOS CAPZB MCRIP2 GCSH CDCA7L SVIP TAF15 RBPJ UQCRB SPTAN1 CYBB CKAP5 NPM1 RBM3 CCDC34 CLEC10A KPNA2 BNIP3 DAB2 KIF20B SPRED1 ATAD5 CMAS TMPO MYL12A DUSP2 SPATS2L PPP1R14B TUBB6 ACAT2 NPC2 RAP2B CD79B MAPK1 STAB1 KPNB1 SMDT1 PLD3 APOC1 TMEM14B TSC22D3 GRSF1 SH2B3 COLGALT1 ABRACL IFIH1 PATJ YPEL3 COX4I1 SSBP1 GLMP RFC4 PPP1R2 ADAM15 NUSAP1 GINS2 ITGB4 SS18L2 CD27 NCAPG2 CLIC2 EPHX1 RPS29 EPC1 MAPRE1 ADGRE2 SIVA1 TCERG1 ABHD2 ICOS NDUFA13 IARS1 HP1BP3 IL32 RPS19 ADGRG1 NCF4 ME2 ATP5MJ YAF2 ZNF207 AP2A1 LDHA MS4A4A NARF PNISR HSPD1 RPLP1 ATP2A2 CD3D PKM CCDC14 CFD CEP55 MPEG1 BHLHE40 SCARB2 GYPA FCER1G PCNA ENPP2 STK17A SLC25A5 GM2A ZFAND5 LYN MZT1 LDHB CCDC50 BATF3 NDUFS5 PARP1 PDLIM7 PNP TNFAIP8 FSTL3 LPL BRCA2 SPOCK2 FECH FCGR3A DSG2 SERINC1 ARL4C MAZ AKAP13 GATA3 FKBP3 GMPS YIPF6 DCTPP1 RPL21 FEN1 CEMIP2 HTATSF1 CBX3 GSPT1 PLEKHA5 SLCO2B1 PWP1 KIAA1586 NCAPG CST3 SKAP1 FOXO4 PPP1R13L LAPTM5 ATP6V0D1 BTG3 ERRFI1 SKA2 RPS14 ROMO1 BAZ1B PRMT1 SMC4 MSR1 CD37 ZFP36L2 SNRPA SPTSSA CLTA HAGH YBX1 TRAPPC1 RPS25 SFRP1 JUND AHSP NRM PSMC1 PRDX4 VPS29 WASHC4 BRI3 IFI44L LGALS3 SUMO2 ATP1B1 PDGFC SLC11A2 TXN HDAC1 DKC1 LSM2 TPSAB1 PRDX5 NDUFC2 BTF3 ARHGAP5 HNRNPR GCC2 POGLUT3 STAT3 AFDN LSM3 H1-4 PIP4K2A FBXO9 TRIM14 HBA1 RNASEH2C ALAS2 MNDA RMDN3 RPS28 CD79A PPP1CC CHD4 AP2A2 ALDH7A1 TBCA MYO5A MRPS11 ATAD2 CDH1 GPNMB LBR LY6E CLEC2B NENF BCL2 U2SURP SLC43A3 ANP32A SYAP1 KLF4 SDS RDX RPA3 CHPF RGL1 AQP9 MT-ATP8 KIF20A NT5C RASA1 RBBP4 INSIG1 TENM3 CALM3 NDUFA12 COMMD7 TMEM106A PSMD13 HEMGN ITM2A SRRM1 NAV1 DSE NUPR1 NAAA NAV2 PIEZO1 GPR155 CDC25B HNRNPU NDUFA11 RRBP1 G6PD COTL1 G0S2 NINJ1 NEU1 CCNB2 SNRPF SMAP2 LAMP1 SMARCA1 DBNL ITGB5 BZW1 HSPA1A NOP56 PXN PLPP3 RPL37A APOE ENTPD1 RPS27A TENT2 GYPB ZFHX3 ASPM ITSN1 RNF26 TNFAIP3 APOBEC3A ANLN PTGES3 SPN DUSP4 TECR SNU13 ATF6 PRPF38B BCLAF1 PNN LRRK2 LUC7L3 NIFK PTPN7 S100A9 TMEM258 NUCB2 TPX2 HGF RPL22 MTREX ARL6IP1 FBN2 PRDX2 CSE1L SAMSN1 DMTN TMEM176B ADD3 CD209 CEP350 HIF1A SARAF DTYMK UQCC2 IL6ST ISCA1 ATP13A3 MLXIP ITGB1BP1 ZNF451 PLEKHO1 NDUFB9 MAP3K1 UBL5 NUDT1 TRMT112 COXFA4 SH3GL1 KRT7 VRK2 S100B ARHGAP29 HBQ1 UBE2I OGFRL1 IL1RN UXT BBLN HSPA2 PCLAF PHACTR1 GFUS CSNK2A1 ADM H1-10 CEBPB MELK TBCB FADS1 ANKRD12 KRT81 NUDT4 SLC43A2 CYTH4 TPI1 GK ASRGL1 SLC7A8 KRT23 RNASEH2B SCPEP1 RPL39L LCK APOL6 METAP2 RPS21 BAZ2B DDX39A UPF2 CCDC85B MED4 GADD45A RCC1 IFITM3 YWHAE XRCC5 AHR ATP5F1D NUP210 S100A11 MGST3 TFEC HAMP SNRPD3 TESC CD68 DDX27 CDC42SE2 GPCPD1 LAGE3 POLR1D MRPS21 TUBA4A RFC3 AKR7A2 MACF1 ALOX5AP DDIT3 SGPL1 HBZ NCAPH NHP2 USP1 LRP2 EIF3H LIMS1 UBA52 ATP6V1F GABARAPL2 GTSE1 NFATC2 MYL4 SGK1 SMCHD1 EIF4A2 SUCLG1 HNRNPD PMAIP1 RPS6 GTF2A2 EZH2 PET100 MTSS1 EMB C6orf62 RPLP0 PHF19 PDAP1 MKNK1 SRI PKIB S100P OAZ1 RNF145 NDUFV2 RIN2 CST7 RNH1 SLC1A3 CEBPD TPM3 YWHAQ AKR1B1 BLVRB SPP1 FCN1 M6PR NCAPD3 FOLR2 NUCLEOLIN RAB29 RPL38 HTRA1 ALAS1 OSBP2 AFF1 RESF1 RBM38 SRSF10 SKP1 LSM5 INTS6 SMIM5 IFT25 ARHGAP30 KRT8 GBP1 RUFY3 GCH1 RPL5 THOC7 NLRP3 MYD88 ABCA1 LTB CIT LMNB2 GRINA SPIN1 ICAM3 MIS18BP1 NDUFAF8 RPL36 LRRK1 SON TAPBP MIF DENND1B COPS6 SNRPB2 TES MYL6 RELB FCHSD2 SNRPB VDAC3 PHLDA3 HSPB8 MCM10 LY96 TNF MARCKSL1 ETFB EGLN3 ADIPOR1 DPP4 ARHGAP4 CXXC5 KHDRBS1 KRT1 PLEKHJ1 EIF4G1 CYSTM1 JPT1 CD247 KIAA0930 HEBP2 PSMD6 SMOX ARGLU1 GMPR CYCS GATM NUTF2 EGFR HNRNPK PLEKHA2 CDK6 APOBEC3G TCF19 VPS28 NRIP3 SGMS1 F11R LGMN PDS5A SERF2 TNIP2 RPS27L WLS BTG2 KIF4A FHL2 SEMA4D LIMA1 TALDO1 VSIG4 EFCAB14 IFI30 DSC3 TMSB10 CNTRL TSC22D1 ANKH TRA2A ANKRD44 SNX10 RBPMS ARHGAP11A STRADB COX6C ARHGDIA ZWILCH HOPX CPNE3 REST C1orf54 WSB1 BARD1 PITHD1 TGFBI RABL6 RAB31 E2F4 ITGB3BP THRAP3 MCL1 CCT2 MCTP2 DPYSL2 MFHAS1 EPB42 EIF3L MBNL3 CCL18 LRP1 LEPROTL1 DUSP14 CCNB1 MAGED1 APOBEC3C MBNL2 QKI PLXDC2 YWHAG H2AX LAMB1 PSAP P2RX7 FYN DDX18 CCL13 SERPING1 RPS20 CALHM6 SIRPA RPS16 EBP REXO2 FIP1L1 CELF1 BUB3 ZMAT2 TIMP3 IL2RB CDC42SE1 TBC1D10C PGRMC2 MRPS33 PAGE4 CCRL2 TTYH3 SAMD3 TARS1 TIMM10 HLA-DMB CD24 TXNL4A CD3E FOXP1 FXYD5 UBE2V2 CLDN7 SEC62 SSR2 CXCL16 MT2A NDUFAB1 EIF2S2 HDGF PSIP1 HNRNPH1 SET NFKBIZ CRTAP COX17 PSMA7 MPG TLE4 HSPA8 ZDHHC12 LCP1 FCHO2 ACAP1 SHTN1 BCAP31 MYADM P2RY6 MAFF ACOT13 IRF2BP2 MCM2 PHLDA1 PTBP1 EZR TRA2B GATA2 TUSC3 NCOR2 DCTN3 AKR1A1 ARL4A CEBPZ HPRT1 CKAP2 SDSL WNT6 HS3ST1 FEM1B JPT2 SERBP1 GZMA ZBTB1 PLEKHO2 GPSM2 PPP4R2 PYURF ARL6IP4 NR4A2 MMP14 PBRM1 CR1 SSRP1 BEX3 TK1 BID CDKN1A HAUS2 CMC1 KLF2 RPL13A MME AP1B1 CELF2 WDFY3 RNF10 CD99 SORL1 ECI2 CLEC7A BDP1 CEP78 DDT HBG1 TRAF1 MPHOSPH8 PIK3AP1 RBM25 NEDD8 UVRAG SOAT1 TNFRSF12A SINHCAF LACTB NUDT5 RPN1 PGAM1 RASA2 NDUFS8 CENPK ARHGAP18 HILPDA MT-ND4 PTGS2 LST1 CHST12 RACGAP1 PLAUR CD7 EIF5B GPI MERTK CCT6A ELOC AURKA DDX46 KHSRP CD93 CAMK1 EFHD2 RPL3 ZNF292 SNRPD1 HMGN2 RHEB ARHGAP9 RPL28 BATF RSRC2 CSF2RA ENG AP2B1 MKI67 PLEC PAPSS1 ACTN4 SYNE2 LILRB4 HERPUD1 ATF5 NDUFS6 HBM PPDPF RPL29 SDC3 MCM7 RFC1 BIRC6 APOL3 TFAP2A FLNB NCLN PHACTR4 RPS23 MZT2B SERPINE1 C1orf21 ARPC1A SLC8A1 RSL24D1 RALGPS2 HNRNPM CTSZ WDR43 MYDGF CIITA EEF1D HSPH1 YWHAZ MAT2A YAP1 IPO5 IL7R DDX5 PLBD1 HNRNPA3 LAP3 UBE2Q2 POMP MRPL1 ATP5MC3 KLF6 NOPCHAP1 PGK1 EDEM1 KRT17 RFTN1 HNMT ACSL1 PAK1 CBX5 TUBA1B SPHK1 CCL4L2 PRKCH PPIG RAB13 RPS9 CCDC88A JAK2 ACAT1 RPL18A ANXA5 ANXA4 XCL2 CD276 CENPB CDC34 MCM5 ECHDC2 CYFIP1 ATRX ASPH PLA2G15 CSTB PRSS8 PYGL UBB MEAF6 ATP5IF1 PRMT2 PGLS MYBL2 EIF3E QPRT PTPRA CD59 CLEC2D PPP6R2 TAOK1 ST3GAL5 PTN HLTF PHB2 LSM14A NAP1L4 GNG5 L1TD1 CYFIP2 MFAP5 UBE2E3 PRDX3 NME1 RPL6 GGH SLC1A5 CDC123 STX11 HAVCR2 RTN4 CPVL SLFN5 FUS CDC20 G3BP1 MGAT4A MYH10 ARIH2 ITPRID2 GIMAP7 MAD2L1 KIF14 H4C3 CD4 SPCS1 COPS3 GALM NSD3 UQCRH IGSF6 CTSA VGLL1 NCEH1 DST FKBP1A HADH RAB20 ZNF395 EML4 PBXIP1 KRT19 CYB5A HEXB ZRANB2 TCIM UBE2N MRAS RCN2 CALM2 KLF10 RTF1 GLRX FAM91A1 TOP1 SEMA3C CBX6 RPL13 DIAPH3 CMC2 FOXM1 RMI1 C1orf162 RAB32 REL CFLAR TERF2IP CLEC12A SNRPA1 SLC25A36 SERPINB1 RPL8 CCL3L1 SAMD1 PLTP WBP11 MT-CYB NME4 CLTC PDE4B ID2 RPS3 VWA1 HLA-DRA SLC16A10 H3-3A GTF3A THEMIS2 OAS3 RBX1 FOXN2 HSD3B7 DNAAF9 POLR2L PLAC8 PHLDA2 BASP1 PPP1R7 BCL2A1 ISM2 POLR3K OSM C3AR1 PABPC4 EEF1A1 RHOB CTCF TUBG1 TPT1 CCNE2 DOCK5 RAB1A TAP2 RRM1 GLRX5 ARPP19 RNASE1 UBA1 SCD KLRB1 ATF3 CFL1 DNMT1 LILRB2 ADH5 POLA1 MAP4 RSAD2 PAICS CXCL3 PSME1 STIP1 NMT1 MDFIC BRK1 CYP27A1 NUDC COX20 CCNF RPL11 ADGRE5 TXNIP RPA1 CMKLR1 ASF1B DUSP6 FAU NONO SPINT1 ARHGEF1 NDUFB2 PRKDC PRNP IFI44 RPL41 SLC38A1 NACA G3BP2 FBXO5 GLUL UBALD2 SLC12A7 TKT CTSC SLC1A4 BANF1 SLC25A3 PARVB DSTN GADD45B OPTN TMSB4X HMGN3 PIM1 UFD1 NAMPT JAML MIDN RNASET2 MARCO EPB41L2 TFRC STX7 DNPEP MRC1 PRDX6 CLTB GNAS CD164 SYNCRIP RPL31 NDUFA3 CSTA SNCA B4GALT1 RBM39 ETV6 AURKB CLK1 FBP1 KLRC1 TMEM131 PTMA PSME2 TSPAN5 EIF6 MAD2L2 ADAMDEC1 CCNDBP1 CHAF1A RUNX1 IGF1 TUBA1C SNRPD2 NUF2 YWHAH BLCAP SERPINB6 TMEM160 GSTP1 PDCD5 ATP5F1E ZYX LSR SAC3D1 VAMP5 NOL7 ARF6 CMSS1 ADAM8 HSPA5 GMFG NEDD9 UTRN TPR PDIA4 DBI MS4A6A IFI27 MRPL47 TNFSF10 ADD1 PEA15 RPS24 NIBAN2 RIPOR2 MXI1 NRK EIF3F ITIH5 CSF3R UHRF1 COX7A2 FRMD4B APLP2 TCEAL9 HELZ RAD23A FLT1 DEPDC1 C8orf33 TCF25 ZSWIM6 PLK2 IDO1 MRPS15 RHEX FAM20A GIMAP6 PRMT9 KIF11 UBE2H USP14 TSPAN4 CCN1 FMN1 SEC61G PTBP3 PTPRF P4HB OAS2 CCND2 VRK1 STAT1 CCT5 MYOF ABHD17A MAFB UBTF NCOR1 XAGE3 PEAK1 VAMP8 MBP RPL24 COPS9 H2AC20 ZFP36L1 TSPAN3 IL17RA LSP1 NCAPD2 NELFE PLSCR1 NRP1 DBF4 PRP4K RPL36AL HSPB1 HNRNPH3 NAA38 VBP1 CCDC167 RALA NLRP2 CLSPN ISYNA1 BEX4 ERH TCF4 APP CXCL11 ANKRD11 ICAM1 TFDP2 NDUFA6 CYTIP GPR84 MSH2 RNF217 SMARCA2 RAN TMCO1 SDCBP SUMO1 MFSD1 GLIPR2 RIPK2 CXCL10 ABL2 DNAJB1 S100A13 ORAI1 S100A16 MCM6 LSM6 TUBA1A SSNA1 ERICH1 ITGB1 FAM20C CRIP1 TINAGL1 MRPL52 EIF3G CCL8 DYNC1LI1 SECTM1 SGO1 CTNND1 MED10 VAT1 ACP1 RPL18 RPS26 DNAJB14 IGFBP4 PFDN1 VAMP2 RB1 PEG10 PEG3 SERPINA1 MRPL37 KIF2A UBE2D2 SLC38A2 TRABD RBIS MET TMEM14C DSC2 GNLY TNFAIP2 NEK6 FAM13A PTPN1 ARPC2 CLDND1 ARRDC3 HINT1 PIM3 SRSF5 PTGES SNX18 SELENOP TOMM7 GNAQ ANP32B GBP4 HLA-DMA ATXN10 MORF4L2 RSRP1 FUCA1 RACK1 PLAAT3 ARHGDIB GSE1 CDCA3 H1-5 TRIM28 SOD2 RPN2 SLC25A37 RBM8A HCK RPL23 RPS7 SERP1 FN1 TIMP1 NDFIP2 TFDP1 SEMA4A P2RX4 IFI16 S100A8 RNF13 JTB POLR2I FANCI C19orf53 CYB5R1 IQGAP2 CENPH HLA-DQB1 MS4A2 ITGAM KLF7 RPS5 ARL5B DAZAP1 SAT1 CD36 TCF12 RPS4X FARP1 ZEB2 PA2G4 PPIA TGM2 FPR3 MLEC MATK RPS4Y1 MORC4 BUB1B NUDT21 SRSF11 HPGDS ADAP2 IRF1 GRN WDFY4 BTN2A2 OGA XBP1 CENPX PSMA4 P4HA1 ENO1 MX2 RPS12 CD48 ZNF385A BUD31 FRMD4A DHX15 IGF2R FDX1 BIRC5 SNX3 NDUFB1 CTSH ZMYND8 SLC2A6 FAM89A RFK BRD7 DDX24 RPL37 OAT SQOR RPL10 PARP2 SUN2 MACROH2A1 SLC25A6 PDLIM1 PPA1 C2 PTMS ILF3 RPL27A ABCF1 YPEL5 CENPM ALYREF ATP5MF RPL14 OLR1 UNC93B1 CTSS TMEM141 TAGLN2 LCP2 CD69 FEZ2 AIF1 MCM4 RPL39 RANBP2 CIP2A CLEC5A CTSD CPA3 SDF2L1 BUB1 ARID3A PPP1R12A RGS2 CCT8 SERPINB9 ITGA6 STUB1 SCIMP VMP1 DPM2 FGL2 NCOA7 CYB5D1 KIF1B SAE1 BCL2L11 NR4A3 HEXA ZFP36 TTK FYB1 NIBAN1 LONP1 KRT18 KLRD1 NAIP RBMS1 TNFSF13B PEF1 BIRC3 SNRPE UBE2D1 NUP62 KRT14 KLRC2 SHISA5 FTL ATP6V0B LBH H3-3B S100A4 RASSF4 CBX1 PSMB8 SASH1 TMEM176A SOD1 DAG1 PPT1 HLA-DPA1 CHI3L1 VAC14 EGR1 AP2S1 DCXR HLA-DQA1 RPL35 WDR1 AKNA TLR4 SF3A3 XAGE2 ODC1 R3HDM4 SLC39A8 CCT3 RND3 CPEB4 SUZ12 CYB5R3 ARPC5L PSMD7 SLC31A2 MIER1 SLC25A39 KCNN4 IFIT1 SDC2 YBX3 MANF GYPC DCTN4 EIF2AK1 LIMD2 DLGAP5 NAP1L1 KIF15 CALM1 FOLR1 EIF5A NDUFB4 PFKFB3 NUFIP2 CDK1 POLD2 PLEK NR2F2 UBAC1 FKBP8 NR4A1 NAA50 PPHLN1 TRIR RNPEP ICMT PMP22 DAD1 CD151 CORO1C C1QA CXCL8 PSMD14 TMED9 PRXL2A HSD17B10 ACTR3 ETV5 CDKN2C SLC11A1 KDM6B ANPEP HNRNPA1 PRR11 PRF1 ATP6V1B2 PRC1 PFDN5 EFHD1 CAMK2D SCAMP2 SMC3 ATL3 ANXA1 MRPL57 CHEK1 BMP2K ALDH2 UBA2 DIPK2A ITGAX BZW2 RSF1 HBEGF NRP2 PMF1 GBP5 ATP5MC1 GLIPR1 MRPS26 MAGOH HSP90AA1 LYZ MKRN1 TRIB1 SUCO TENT5C PARP14 CCL4 EIF2AK2 MAF HBG2 CXCL2 CTSW SDC4 TPSB2 CD302 RAC1 RRM2 SRGAP3 EVL CAPRIN1 LIG1 VPS37B ANXA6 CD40 EIF3J STK17B PFN1 HMGB2 RPL32 IER2 FOSB IK C5AR1 TRAF3IP3 CD55 RPS27 TSPO COX7A2L ETNK1 NCAM1 CRIM1 ADCY7 DNAJC13 RAB5C FAH ZWINT LTA4H HNRNPF FAM177A1 CREG1 SLC7A7 POLE3 PLP2 AGO2 C11orf58 VEGFB DDB1 SESN1 NDUFB3 PDCD4 POLR2K LAMP3 RBBP7 WWP1 SELL LAMA5 MRPL13 WARS1 NOTUM COX8A ADAMTSL4 CALR PCBP2 GNPTAB PKP3 FAM111B CTNNAL1 EXOSC8 CENPE COBLL1 TOP2A RSBN1L MPP1 NUCKS1 CENPU RPL9 RBM47 CAPZA1 RNF19A SIGLEC6 BAZ1A ETS2 CCL20 KIFC1 FBL MYL12B JUN MMD UPP1 SF1 HBB LSM7 TLR7 SNX9 PIK3R1 TUBB CD74 CCT7 TCIRG1 BRCA1 CHCHD2 FIS1 RNF130 CIB1 PDIA6 AURKAIP1 GSDME ARID5B PPIF GAPDH AIP EIF1AX RFWD3 TIMP2 OSCAR CLEC4E CIAO2A TNFRSF4 MTHFD1 HEXIM1 NR1H3 TMEM123 HERC5 NFKBID RBBP8 CYP11A1 GAA VKORC1 NABP1 POLR2J NCF2 ABCC5 ORC6 HSP90B1 PEBP1 C1GALT1 CWF19L2 AXL CCL5 PPP1CA PER1 SMC2 CRTAM UGP2 SNRNP25 HMGXB4 COL4A2 DNAJC1 HLA-F PSMD8 ID3 TNFRSF18 F13A1 HSPE1 MEF2C HMGA1 GSN CXCR4 CCNL1 GSTO1 CKAP4 GMNN DUSP3 JUP OTULIN IFITM2 STXBP2 FLI1 PPP2R5C EPS15 CD96 RHOH CWC15 PDS5B TMEM245 GNS FRG1 CKLF ALOX5 STOM MMP9 RAD51AP1 WEE1 CDKN3 IRAK1 RARRES1 TRIM58 TTF2 STOML2 RAD23B HPGD EREG ST14 DMAC1 COMMD4 AKAP9 DUSP5 GASK1B VMO1 HOOK2 VCL RPS11 RBM17 UBE2E2 HES1 PLAAT4 PIK3IP1 VIM RNMT HMGB3 DCK CADM1 LGALS3BP NKG7 SLBP MS4A1 EPS8 PPM1G DUSP23 MAP3K13 IER3 HLA-E MDK DNASE1L3 TMX1 HLA-DPB1 ATP5PF LMO4 PTPRC NFKBIA EFEMP1 OTUD1 PDE7A APRT SLC9A9 GALNT1 CDO1 FLNA XCL1 ST6GAL1 CCAR1 RAB7B C1QBP NFIC VDAC1 HMBS DDX6 ATG12 SF3B5 PTPRJ PYCARD OBSL1 NAGA PPP2CA RAC2 NOP58 CHID1 RPL19 PDCD6 MCOLN2 SAMD9 APPL1 SNW1 RCC2 USP53 C1QB MRPL55 PNRC1 RPL22L1 MRPL11 PPFIBP1 DENND3 HLA-DRB1 PCMT1 CENPW HMGB1 IDH2 SSR3 RPL7 LITAF CHMP4A AREG ANP32E STMN1 CPM IL4I1 CCR1 NRIP1 MZT2A CD52 ANXA11 SAMD9L DAPP1 RERE CEP152 EMP1 ATP5ME CXCL9 PFDN2 CD82 RIOK3 BIN1 ARHGAP10 MDH1 CST6 CD38 NOP10 SOX4 CARHSP1 SLC15A3 SAP18 ECH1 RPS13 UBE2T WDR83OS DDX17 PALLD SASH3 IDH1 MLLT1 EPB41 SNRPG ALCAM RPS15 CCND1 KRR1 PLXNB2 RPS8 FERMT2 LRRC58 KLHDC2 KRT10 PSMA3 KANSL1 HJURP SERPINF1 HELLS NFATC2IP TAF1D SF3B2 DYNC2I2 PRELID1 RPS3A H1-2 CD9 CDK4 TLE5 HACD3 ITM2B IFI6 GAS6 SHCBP1 RBL1 LMNA CAP1 PLIN2 HCST CDCA5 ZNHIT1 PKMYT1 COX5A TCEAL4 BCAT1 GZMH IKBIP NDC80 RPL36A MGST1 WDR26 ETS1 TOR1AIP2 GPAA1 PLA2G7 SPCS3 CFDP1 CDCA2 PSMA1 TREM2 PIN1 MRPL33 PSMB2 SUB1 LILRB5 CLU DAZAP2 LSM8 COQ2 RALY PSMC5 CD72 LGALS1 CCNI TFG CDK2AP2 FNBP1L PHB1 FCGR2A DCAF12 IGFBP3 DIAPH1 PILRA MX1 CD44 H1-3 ACAA2 RBMX RAB8B KNL1 MAN1A1 RPL34 CLIC1 RHOF SH3BGRL3 COX6A1 DSP LPAR6 FDFT1 LSM4 CDCA8 SIGLEC1 TMA7 DCP2 NOP53 TNFRSF1A SRSF9 EDF1 UROS FNDC3B JADE1 CUL1 TBC1D14 UBXN1 ACTN1 COL17A1 LHFPL2 SAMHD1 CD14 CENPC CLIC3 SRSF3 TPM1 RORA S100A10 FTH1 STARD10 VCF1 RSRC1 IL2RG RPS2 TMEM106C BPGM PARP9 COMMD6 JAK1 CTSB RPL26 SYK CCL2 AHSA1 C12orf75 ATP5MC2 PLK1 MTCH2 POLR2G SNRNP27 EEF2 SRRT MRPS12 MFSD12 CIRBP ATOX1 MT-ND5 CALD1 SMIM1 FAM53C

Column: elife-78829-fig5-data4.csv--Unnamed_0
Caption: EVT 4 cluster differentially expressed genes between regions
Genes (266): POMC REL ADAM12 PLCL2 CHIC2 CD59 DEGS1 LGALS1 JPT1 TFDP2 MT-CO2 EGLN3 HILPDA LY6K MAG LTBP1 MMP19 COL5A1 HIP1 S100A16 RRAD MT-CO1 ZFP36L1 CEBPD HMGB1 MT-CYB PMEPA1 MT-ND3 PEG10 YWHAE CAV2 ETHE1 PTMS DNASE1L3 LAMA3 HES2 EVA1A H4C3 HSPG2 PEA15 TGFBI FOSB TPI1 NNMT PGRMC1 MT-ND4L TUBB4B AIF1L S100A11 PLPP2 SCD CREB5 TNFAIP2 ACTB VWCE CD9 CKAP4 CAV1 AOC1 CORO6 PAEP TRIM64B ASPSCR1 SPP1 ACAT2 PDIA5 CARHSP1 LPL IL1R1 EEF2 ODAPH MISP BZW2 FKBP10 TP53I11 HES1 STAT4 MT-ATP8 TAPBP RND3 HLA-G ITGA6 TSPO PGK1 S100A10 CRIP1 KRT19 ISG15 LAMB3 S100A6 PTN ST3GAL5 LGALS3BP GJA1 FAM43A C12orf75 RPS29 CLDN4 KCNK12 FAM43B CST6 S100A4 EBI3 HEXB CSH1 TNNT3 DSEL DNAJB6 CD81 BACE2 INHA HSPB1 TUBA1B HLA-E SLC2A3 TNFSF10 CTSL ABHD8 SQSTM1 BGN LDHA HTRA4 CDA MT-ND1 COTL1 LRRC32 SOD1 EDNRB PAPPA PTPRF CYGB CAVIN3 PLSCR1 MLXIP MT-ND4 CD99 PHLDA2 UBC CDKN1C RAB3B HSPA1A FTL TNFAIP3 KRT17 GM2A RBBP6 MT-ND2 CGA NDRG1 SOX4 SFN OTUD1 HMGCS1 TTC3 PLPP3 EPAS1 ANXA1 ENO1 ESAM TUBB6 TIMP1 CD320 ITGA1 ITM2B TUBA1C PAGE4 FBLN1 CSRP2 DYNLT1 FOLR1 NFE2L1 IFI6 PLOD2 TPM1 CRISPLD2 LY6E GPRC5A ITM2C KRT8 UGCG AHNAK EFNB1 XAGE3 PALLD MDK GATA2 ATP5F1C CAPN6 GLO1 RGCC CRABP2 ADM SOCS3 TGFB1 COPZ2 HTRA1 SELENOW KRT18 ZFP36 CPVL NAV2 DDX60L MBNL3 GKN1 IFITM3 RHOB HERC1 SOD3 MYCN TFPI CST3 LOXL2 SELENOM SAMD9 TMOD3 FYB1 DUSP4 FSTL3 MCAM PAPPA2 MT-CO3 RHOBTB3 PSG2 PSG5 ACSL3 COXFA4L3 SLC2A1 MFAP5 S100P RCAN1 CCNE1 KRT14 SPINT2 COL4A2 SHISA5 AQP1 CPED1 MSMO1 MT-ATP6 BRI3 RCN3 CCN1 GAPDH UPK1B ID3 IL1R2 SLC23A2 TLE3 JAM2 XAGE2 ANXA2 UGDH TMSB4X L1TD1 TMEM40 PGF RALBP1 SKP1 TXN ACVRL1 FGFBP1 ANXA3 RNASET2 LGALS3 SERPINE1 PLAC8

Column: elife-78829-fig5-data2.csv--Unnamed_0
Caption: EVT 2 cluster differentially expressed genes between regions
Genes (260): LVRN PDGFRL HLA-C SHISA5 ERVMER34-1 CAV2 ASPSCR1 SPON2 TAPBP CDA DLX5 ASAH1 RFK TTC3 MT2A KLF2 HEXB PLCG2 PDIA5 RASL11B DNASE1L3 SLC23A2 IMPA2 SLC12A8 DYNLL1 CLDN4 SMS P4HA2 PLAAT3 XAGE3 LAMA3 GPRC5A EIF2AK2 MT-ND2 TXN GALM MMP11 COL5A1 PEA15 KRT14 ENG TNNT3 CKAP4 FGFR1 GDF15 YBX1 PCYOX1 EMILIN2 C2orf72 CAMK2N1 GDPD3 RPS29 TFPI ARPC1B SERPINE2 LAMB3 RHOB HTRA1 CD40 HPGD KCNJ2 TCIM ITM2B LGMN ENO1 CTSB RPS4Y1 PLA2G7 CYP11A1 NUPR1 ZNF292 H4C3 LGALS3 MT-CO2 PAEP BEX3 L1TD1 FBLN1 ADAM12 PRCP SELENOM ITGA5 DDIT4 MT1E TGM2 STMN1 B2M MAG FYB1 UBL3 EGLN3 KDELR3 FKBP10 SOD1 POMC QSOX1 ACSL3 TNFAIP3 DUSP4 ISM2 ESAM FUCA2 COTL1 SMAD3 CPM ODAPH ISG15 UGCG UGP2 MMP2 LGALS3BP LHFPL6 NT5E COL12A1 CAVIN3 KRT8 HTRA4 SERF2 TIMP2 PSAP PTMS SOX4 BSG CTNNB1 STAT4 ACTB IFIT1 COL17A1 HIP1 HMGB3 RPS4X CSH2 INTS6 UBE2L6 SERPINE1 CD59 DUSP1 AOC1 ANXA2 KRT17 PDIA3 HK2 TINAGL1 APOE FASN SCARB2 CARHSP1 UPK1B JUN PAPPA ZFP36 ACVRL1 HERC1 CRABP2 GADD45B HLA-E SMARCA1 IL18BP LDHA TNFSF10 HLA-G SQSTM1 MFSD2A TFPI2 CHPF RCN1 EZR TGFBI EIF3J LIFR MT-ND1 GLO1 TLE3 LTBP1 PTGDS CST3 BGN SLC2A1 REL TIMP3 UXS1 COPRS HUNK PLOD2 RNASET2 PRDX4 PGK1 TNFAIP8 SLC30A2 CST6 HILPDA SSR4 TP53I11 GRK3 CLIC3 SOD3 ITGA6 CREB5 CSRP2 RALBP1 HES1 GATA2 CTSZ SNX10 EPSTI1 KIAA0930 CTSL VWCE IFITM3 PRG2 TAC3 AP3S1 MAGED1 PMEPA1 ARRDC3 ACTN1 PTN PLSCR1 SELENOW NDRG1 CSH1 LY6K MT-CYB IL2RB PSG2 MX1 DST FOSB DNAJC1 CHIC2 VKORC1 CAV1 SPRR2G RRAD KRT18 SEMA5A PLPP2 S100A16 HAPLN3 SAMD9 TSPO BST2 PSG5 LY6E SLC39A8 ITM2C BZW2 EVL MMP19 KLF6 MFAP2 BACE2 PAPPA2 ABCA7 TMEM91 FABP7 TGFB1 TMED3 RND3 LAMP1
